Paper: PMC11211403
Source: Rummagene, which extracts columns of genes from supplementary tables. Genes are given as human symbols even where the study used another organism, and not in the table's order.

Column: 41467_2024_49246_MOESM1_ESM.pdf-4-Mouse_antibody; 41467_2024_49246_MOESM8_ESM.pdf-3-Antibody
Genes (7): CD4, CD44, CD69, CD8A, IL17A, SELL, TBX21
